Gene lists read by software from the paper's tables and supplementary files (Rummagene). Names were converted to human gene symbols, whatever the organism studied; row order is not kept.

Genes (594): NPC2, DALRD3, OLFML3, LOXL3, ALOX5, GIMAP5, TCF12, STAB1, UCP2, PIK3R5, PLAGL1, GAPT, ZNF780A, TEP1, SOCS6, ARHGAP25, TIPE2, RASGRP4, TLR6, APMAP, PDK1, PSMB9, SPCS1, SERPINB9, FOSB, CASP10, FGD4, MKNK1, BLNK, ANKRD22, CELF2, CD74, SH2B3, BACH1, FTL, DISP1, PLA2G7, RNASE6, ADA2, SIGLEC14, SFXN2, SLC15A3, CARD9, GNG5, ZNF143, RREB1, CFD, CDC42SE1, SLC37A4, CTNS, FES, ANG, MYO1F, TET3, SASH3, TNFRSF1A, PLCG2, FER, IFI30, ITPR2, C3, MAPKAPK3, SNX29, LSP1, PMFBP1, FCER1A, SELPLG, LRMDA, P2RY6, FXYD5, TFEC, MFSD1, TCIRG1, BTN2A2, FCGR3A, ERAP1, SSH1, SQOR, AOAH, PLEK, GPR34, WDFY4, GPRIN3, CYB561D2, ZFP36L1, OSCAR, APBB1IP, CTTNBP2, COMMD10, COQ2, TEFM, TNFAIP2, CORO1A, CNTRL, HEXA, DENND3, FGD2, ADAP2, OSM, HACD4, LILRB4, ELK4, SYTL3, UBA7, SLC37A2, MS4A6A, MTHFD2, S100A9, IGFLR1, KLHL28, TPP1, EPSTI1, DEF6, CD86, TRPM2, DNAJC3, RAC2, ITPRIP, ZFP36, DPEP2, PLK3, FCGR3B, HMOX1, HPS1, PARP8, TMSB4X, CTSC, VSIG4, F13A1, HCLS1, NCF2, PSMB8, MYD88, ST8SIA4, CMTR2, ADPGK, PLA2G15, HELZ, ARID5A, TTC7A, PRKCD, EIF4A1, TMEM176A, FOLR2, CD4, TMEM109, ANXA4, CHCHD7, RUBCNL, TNFSF13, DAB2, CYTH4, EHD4, FUOM, ARPC1B, HNMT, P2RY12, NABP1, PYCARD, MAVS, IER3, PGGHG, ADORA3, GAL3ST4, C2, CKLF, EML4, SLC25A45, DDIT4, KLHL6, FUCA1, FGR, SIRPB2, NCF4, SLC17A9, CCR5, IL10RA, ATG7, ARHGAP9, PTPRC, MAML3, CDK6, CAPG, AKR1A1, FGD3, TRPT1, FLI1, DDX5, CD302, NAGA, ATG16L2, RCSD1, CD93, TREM2, IFI16, ABCA1, SPTLC2, MNDA, CARD11, NOD1, DUSP1, LPXN, S100A11, PPT1, SAMD9L, EAF2, LST1, CLECL1, COLGALT1, RNASET2, STING1, GIMAP1, ZFP36L2, TNFSF8, CSF2RA, TMEM106A, PTPN7, LY96, CSF1R, TP53INP1, STT3A, CYP2S1, VMP1, CYFIP1, SLC46A1, HFE, STK10, ANKRD44, ITGB2, TNFAIP3, EIF4EBP1, LPAR6, GAB3, FYB1, TMEM176B, ZC3H12A, IGF1, DNASE2, SPN, EMB, RENBP, UBA52, ARHGAP24, SF3B1, TRIM34, CCL3, GPN3, HAAO, METTL27, FAABTP, ETNK1, ARHGAP27, SAMSN1, ALOX15B, CIMAP1B, CCND1, ALOX5AP, RAB39A, CD58, SLC7A6, C3AR1, DHRS3, H3-3B, PTPRJ, RIN2, FOXN3, ARSA, FGL2, MLKL, GPR65, PPP1R15A, TM6SF1, ATP8B4, NPL, SLC29A1, CD300A, SPTLC3, IRF1, MMP2, NRP2, LAPTM5, SH3BP2, MX2, STK4, ADAM28, C1QC, KYNU, SLC29A3, ARHGAP15, TRAF3IP3, CXCL8, CLN5, LATS1, SYNGR2, IL10RB, CD274, RHBDF2, CCRL2, PLBD1, CIITA, TLR1, FPR3, GMIP, LAIR1, NFKBID, HAMP, EVI2B, FPR1, B3GNT5, CMTM7, PCK2, HPSE, CTSB, LRRC25, REEP4, SLC40A1, PDPN, SLA, PLB1, IRF9, ARHGEF1, DISC1, CYSLTR1, SSR4, OAS2, GLYCTK, IRAG2, SLC2A5, EGR1, MYBPH, TAGAP, PARVG, MYOF, CXCR4, ARHGAP45, KCNN4, M6PR, MAP3K8, CPM, BTG2, FCGR2A, HNRNPF, MAN2B1, SH3BGRL3, PLAU, CASP8, LY86, PALD1, BNC2, MLX, TLR5, PTGS1, CLEC2D, CSTA, CPVL, RCBTB2, STXBP2, SPP1, CLEC5A, GMFG, GLB1, PLA2G4B, CPED1, VENTX, THOC6, LPP, PLCB2, TNFRSF1B, SORL1, ENTPD1, DPH6, TGFBR1, TREML1, CD163, MPEG1, CXCL16, RAD51B, BMP2K, ADRB2, PLD1, RNF213, CTSH, MSR1, ANKRD10, CMTM3, SSH2, AIF1, CD14, EFCAB13, PARP9, C1QA, IL1B, SYK, STAT5A, FAM111A, RNFT1, IRAK3, CTSS, ATP10D, ULK4, FOS, TRIM38, SCAMP2, SIGLEC9, P2RY13, IRAK4, RNF144B, ADAT2, HSPA6, FBP1, DZIP1L, PLAUR, DOCK2, CD69, SRGN, OLFML2B, MGST2, TRIM14, OXA1L, PIK3CG, IRF7, PLA2G4A, NCKAP1L, IL10, SH3TC1, GIMAP4, GPAT3, CSF3R, ARSB, SLC16A3, CXCL12, ADCY7, WAS, DTX2, TMEM37, SH3KBP1, CYTIP, GIMAP6, MS4A4A, TLR2, H2BC21, NINJ1, ALDH3B1, MGAT4A, CD40, SLC2A9, APOC2, PRKD3, S100A8, TMEM220, CIDEB, RGS18, NFKBIA, LY75, CD55, CLEC4A, THBD, BTAF1, TMEM86A, ST3GAL6, LHFPL2, ARPC3, SLC50A1, BHLHE41, PTPRE, DHRS9, KCNK6, LILRB2, RGS1, RIPK3, SNX2, GAA, ADAMTSL4, TNFSF13B, NLRP3, RGS16, FCAR, CISH, TMEM71, TMC8, SERPINA1, MRC1, DPYD, PIK3R6, NMI, RACK1, RCN3, IRAK1, ACCS, STEAP3, INPP5D, FCGRT, IKZF1, IFI44L, GIMAP2, PARP4, PAXX, ITGA5, IL2RG, PTAFR, FCGR2B, GBGT1, MDM4, VAMP8, C1QB, TLR7, BST2, BCL2A1, SLCO2B1, SUSD6, RGS19, TMEM255B, IGSF6, P4HA1, SLC9A9, MFNG, GRN, C5AR1, TNFSF10, FMN1, CMKLR1, CD84, HHEX, TAP1, CLCN5, IL13RA1, TYMP, NUMB, MMP14, TIFA, IL16, GYPC, PAGR1, DOCK11, WDFY2, ARHGAP30, CD180, LTC4S, RHOG, CLEC7A, TNFRSF12A, SLC7A7, SHMT1, MS4A7, AUP1, ESYT1, TSPO, ST6GAL1, EIF3G, PARP14, MAFB, SLFN11, ABHD3, ARHGDIB, SPPL2A, CTSD, ORMDL1, OAS1, GIMAP8, ABHD15, TTLL4, TGFBI, FRMD4B, ID2, HAVCR2, GLIPR1, BATF, SP140L, LIPA, FCGBP, AKR1B1, DHRS7, JAK3, SFT2D2, CRTAP, HK2, MYO15B, VNN2, SPATA13, PCED1B, BNIP2, S100A4, KCNE3, ARHGAP4, DRAM2, PLXDC2, LILRB1, PTGER4, TBXAS1, MYO9B, BTK, HCST, PIM1, CH25H
Column: Table_7.xlsx-Sheet1-Unnamed_11

Genes (581): PAG1, ADAT2, PALD1, PLEK, TBXAS1, GLA, LCP1, LRRC25, ACCS, TNFAIP3, PLA2G4A, GMFG, ALPK1, GLIPR1, IL16, TMEM106A, AOAH, THBD, PTPRE, BMP2K, CD53, TNFAIP8, SPPL2A, PTPN6, GPN3, HNMT, RHOG, IRAK4, SP140L, CNPY3, RGS18, SASH3, TCIRG1, SSR1, BCL2A1, DPH6, ALOX15B, PPT1, IKBKE, FAABTP, HSPA6, HELZ, ICAM1, ITGB2, LIMD1, LTBR, SAMSN1, MPPE1, ZFP36, ARHGAP15, LAT2, MS4A7, ITPR2, S100A4, PILRA, SLC11A1, NCF4, CSTA, CISH, LILRA2, TMEM176A, CLEC2D, PLCG2, RASSF4, ITGA5, RCSD1, ADRB2, PLBD1, ARHGAP9, DPYD, RAB33B, OSCAR, TYMP, TET2, GMIP, MIF4GD, BATF, AKR1A1, CHEK2, HPS1, CEACAM4, CCND1, MGAT4A, TRABD, TIPE2, FMN1, STT3A, MYC, PLK3, TRPM2, CD300A, PPP1R15A, SLFN11, SIGLEC5, ANKRD10, CLCN5, BLNK, CTNS, DSE, TMEM86A, CYTL1, ACP3, FUCA1, ARHGAP27, PLXDC2, PIEZO1, MYO15B, CFD, TNFAIP2, GIMAP8, CRTAP, FCGR2B, KYNU, CTBS, SH3BGRL3, ELOVL1, SLC29A1, MMP14, LPCAT2, EML4, NAGA, ZFP36L1, TGFBI, FCAR, SPP1, TMEM35B, CYFIP1, TLR7, FCER1A, MLKL, MTSS1, ABHD11, HFE, HERPUD1, CYBB, SOCS6, SRGAP1, FCGR3A, EHD4, TREM1, STEAP3, CTSC, FGR, SP140, SELPLG, RAB20, PIK3AP1, TGFBR1, PDK3, TCF12, ARHGAP24, TMC8, ATP10D, FCGBP, ENTPD1, B3GNT5, SOAT1, CSF3R, TYROBP, PRKCD, TMEM220, NAALADL2, ASGR2, SLC29A3, ARHGAP4, KLHL6, CD33, CCL4, ZFHX3, SORL1, SLCO2B1, CASP10, LILRB1, HACD4, B4GALT1, SIRPB1, ARPC1B, BTG2, CD14, CIITA, SIGLEC10, VENTX, SF3B1, NUMB, HHEX, IL1B, TMEM179B, PLA2G4B, SCAMP2, ANKRD44, MAP4K1, MMP2, F13A1, PLA2G15, CHCHD7, CLIC1, TNFRSF1B, TREM2, SLC46A1, VNN2, GNB4, APOC2, PTPN7, CYSLTR1, NFAM1, ACSL1, SERPINB9, IGF1, CD302, CYRIB, CORO1A, CD180, CYB561A3, SH3KBP1, CAPG, IRF8, MS4A6A, BIN2, SLC37A4, S100A11, STING1, MTHFD2, DOCK2, RNASET2, OLFML3, RHBDF2, CACNA2D4, DISC1, DHRS9, CXCR4, ABCC3, EPSTI1, PRAM1, PROCR, GPR132, APOBEC3C, CFLAR, RNF213, CASP8, GIMAP6, P2RX7, BST2, LAIR1, CD4, ITGAL, BTN3A2, GAPT, BNC2, ADA2, SNX20, CTSS, LSP1, ZFP36L2, IL17RA, BTK, LAP3, COMMD10, SPN, TTC7A, S100Z, PIM1, MX2, CLEC4A, PTGS1, TAP1, TMLHE, SFMBT2, B2M, FBP1, CD40, CXCL12, KCNN4, PSMB8, FAM111A, CD163, GPR84, WAS, MDM4, CPM, SLAMF8, PGM5, CARD9, DDIT4, PLB1, CELF2, CPVL, TNFSF10, DSC2, SUSD6, FYB1, MYOF, PCK2, CYBA, CKLF, TRPT1, CCL3, PLAGL1, TNFRSF1A, FOLR2, HPSE, DAB2, NOP10, LY96, GPR34, MAFB, METTL27, SLA, IER3, CD58, FOS, NCKAP1L, NCF2, HPGDS, CD93, APMAP, UNC13D, SCPEP1, LRMDA, GIMAP2, GPR183, ADCY7, SYTL3, PLAUR, TNFSF13, TLR6, ARHGDIB, VSIG4, CRLF3, LGALS9, SPINT1, ANKRD22, DDX60L, ARHGAP6, FHOD1, IRAK3, C2, SPATA13, TM6SF1, CSF2RA, SCIMP, LPAR6, GAL3ST4, OLR1, IL4I1, EMB, S100A8, ALOX5AP, LY86, IL10, SSR3, PCED1B, PARVG, CSF1R, PYCARD, NFKBIZ, ENG, MPEG1, SPTLC3, TNFRSF12A, CLECL1, FGD2, TMEM255B, PSTPIP2, TRIM22, LATS1, GPSM3, ST6GAL1, GLB1, FGL2, LTC4S, TNFSF13B, IL18BP, C1QB, FCER1G, RENBP, FCGR2A, HCLS1, SIPA1, IRF9, SIGLEC14, ATP8B4, LILRB2, THOC6, ARSB, FGD3, PTBP3, WDFY2, NLRP3, RIN2, NFKBIA, DENND2D, GAB3, HAVCR2, SRGN, SLC16A3, IRAG2, SERPINA1, SIRPB2, PLAU, SLC7A7, PTGER4, CLEC5A, ITGAX, TFEC, CTTNBP2, RAC2, ABHD3, RYR1, AIF1, LHFPL2, RNASE6, FPR3, FCGRT, ZC3H12A, CCL4L2, BNIP2, CCRL2, P2RY6, DISP1, ARPC3, ULK4, IFI16, SPTLC2, MGST2, A2M, MANBA, TPP1, THEMIS2, SELL, CMTM3, RGS2, RGS1, RASGRP4, SQOR, TMBIM4, PARP8, DOCK11, PLA2G7, CREB1, EIF4A1, TMEM176B, CIMAP1B, TNFSF8, TNFRSF10B, TLR2, ADAMTSL4, STAB1, CYTH4, RCBTB2, IFI30, LOXL3, RB1, SAMD9L, HMOX1, C1QC, BACH1, ARSA, PDK1, CEPT1, HAMP, GBGT1, MFSD1, CH25H, MYBPH, RGS10, TLR5, CXCL8, RCN3, GALNT6, CD74, RUNX1, IRF1, HAUS4, CD86, ITGAM, TRPV2, PIK3CG, INPP5D, CYTIP, SLC40A1, GIMAP1, RAB39A, TRIM14, MAML3, BHLHE41, SLC2A9, SLC2A5, HK2, ABCC4, POLD1, SLC9A9, DOCK4, MYD88, ADAP2, CD84, CPED1, SHMT1, TMX1, IL2RG, TRIM34, CD274, IL13RA1, FCGR3B, HCST, HEXA, PRDM1, RNF138, MYO9B, PLCB2, FLI1, ST8SIA4, M6PR, LILRA6, SIGLEC7, GIMAP5, PDPN, ADORA3, RNF166, LPXN, PGGHG, PARP14, OSBPL3, RGS19, NFATC2, TMC6, CLEC7A, LILRB4, ITPRIP, SMAGP, FRMD4B, SMCO4, LYZ, SH2B3, TLR3, FTL, IKZF1, P2RY12, ARAP1, SNX29, GIMAP4, LPP, LY75, CCR5, NPL, RNF135, TSPAN14, OLFML2B, PTGIR, C3AR1, NPC2, DHRS3, TMEM37, ARHGAP45, CNTRL, DNAJC3, MNDA, TP53INP1, APOC1, CMKLR1, KCNK6, FCGR1A, FES, ADGRE2, PTPRC, MKNK1, DEF6, IGFLR1, CXCL16, DPEP2, TTLL4, C1QA, CMTM7, CX3CR1, FER, TIGAR, SIGLEC9, HNRNPF, SKAP2, ALOX5, SNX2, MS4A4A
Column: Table_7.xlsx-Sheet1-Unnamed_12

Genes (364): PTPRJ, ANKRD44, IL10RB, HSPA1A, ZNF333, H1-4, HAMP, ATF7IP, EIF4A1, ADCY7, MTAP, MCM9, GYPC, CHD7, GIMAP6, THBD, OSM, CSF3R, TNF, TNFSF13B, CLEC2D, VNN2, EPSTI1, TRIM25, TMLHE, TTLL4, HAVCR2, SFMBT2, ZNF562, GAB3, PIM1, IGFLR1, RAB20, SLC7A6OS, MCM5, ABHD3, SLC8B1, BLNK, DPH6, CYP2S1, LY75, ITGAX, RGS19, PIAS3, MLX, ARHGAP9, TMEM37, RNF138, LCORL, PSTPIP2, GIMAP1, RNF144B, DENND1C, DOCK2, TTF2, TPK1, NOL12, BNC2, AOAH, KCNK6, ZNF780A, ULK4, CREB3L2, GPR65, GIMAP5, IFI30, GAA, CCL3, SLC37A2, TEFM, SIGLEC7, TMEM86A, RAD51B, GLYCTK, CD300A, RNF213, BTN2A2, PIK3CG, VSIR, RASAL3, ATG16L2, INPP5D, CD40, LATS1, CFLAR, AKAP13, MMP2, NCKAP1L, HHEX, MRC1, ITGA5, FAABTP, H2BC21, NFKBID, GPN3, APOBEC3G, RCSD1, SH3KBP1, OSBPL3, TRIM38, TMEM39A, KLHL6, FLI1, NMI, SIGLEC9, ARHGEF1, PLD1, TNFAIP3, DSE, SSR4, LTC4S, PLK3, HFE, BHLHE41, CASP10, SPINT1, DDOST, IL17RA, DDX5, HSPBAP1, TNFAIP2, FHOD1, DENND3, TTC7A, ZC3H12A, SPATA13, CTC1, TIFA, DPEP2, TXNDC17, ARHGAP15, PSMG2, ARHGAP27, THOC6, MYCBP, LSP1, TRIM34, ST3GAL6, PSTPIP1, NABP1, LILRB2, GPATCH2L, TMEM150A, CTTNBP2NL, SLC25A37, TRPT1, PLAU, SLC11A1, GUSB, POLD4, DOCK11, ATP8B4, CTSD, PTPN7, UTP6, DOCK4, TNFRSF1B, DOK1, TAGAP, IRF7, RUBCNL, SNAP23, GIMAP8, MSR1, RIN3, CIITA, ALOX15B, ACAP2, PPP1R15A, MAN2B1, NT5C, GLA, TRABD, LAP3, TLR2, BATF, ATXN7L1, MYD88, IER3, RBM47, SLC46A1, CH25H, KCNE3, OLFML2B, RFT1, TMEM106A, TCIRG1, HMOX1, STT3A, RNASET2, AGO3, CCRL2, ZFP36, CACNA2D4, WDFY4, SLC16A3, TRIM14, ZNF143, PARP9, SP100, ID2, NHLRC2, DDX60L, RIPK3, DPYD, ADRB2, CMTM7, ORMDL2, CPED1, TMC8, TMC6, IL1RAP, ADPGK, SAMD9L, ZFP36L1, ATG7, KCNN4, POLM, ESYT1, LPP, C5AR1, VSIG4, CTNS, PAGR1, SCPEP1, SLCO2B1, HELZ, LHFPL2, REL, LILRA6, PTGER4, PYGL, NUP85, CD14, EIF4EBP1, P2RX1, PCK2, IRF9, DAGLB, HSPA6, SNX29, LAIR1, CISH, ARHGAP45, IKBKE, IL13RA1, PIAS1, NRP2, PRDM1, LPAR2, DOCK8, IL18BP, SMAD5, KLHL28, SLC25A19, COMMD10, PTPN2, ETNK1, STING1, STK10, PLCB2, MS4A4A, CEPT1, MMP14, ERAP1, CSTA, ICAM1, OSCAR, MKNK1, PARP14, ADAMTSL4, FCGR1A, SLC50A1, DUSP1, TRPM2, COQ2, MOB1A, SSH2, IL4I1, ERN1, CLEC7A, PYCARD, SSR1, TBXAS1, SH3TC1, BCL2L11, USP6NL, MANBA, ITPRIP, PAXX, RAB33B, TNFAIP8, CAPZA1, PRAM1, ITGAL, RCN3, NBEAL1, CD84, MTSS1, UNC13D, GCNT2, NRM, MYO15B, PIK3R6, CHD9, ZNF460, OLR1, MAP3K8, CDK6, HERC3, H3-3B, BTAF1, GLB1, SLC26A6, ELK4, ARID5A, SHPRH, SELPLG, ALOX5, CIDEB, SLC9A9, TMEM255B, TFEC, TNFSF8, REEP4, FPR3, FER, CD163, FLVCR2, VMP1, CLCN5, DEF6, SIRPB2, TAPBPL, PIK3R5, CARD9, CD300LF, ALPK1, ABRAXAS1, PPP1R3B, S100A9, LRRC25, C2, EML4, HACD4, PIK3AP1, SHMT1, TNFRSF14, ABCC4, TUBA1C, TEP1, STAT5A, AEN, SLC2A9, N4BP2, FCGR3A, TMEM35B, GMFG, ZNF207, FPR1, STEAP3, ARAP1, VAV1, A2M
Column: Table_7.xlsx-Sheet1-Unnamed_14

Genes (400): ST3GAL6, LAT2, LCP2, CNPY3, KCNK6, TMC8, EBI3, AKR1B1, IRAK3, DSC2, DRAM2, STK4, BATF3, CD37, LY96, SCAMP2, PPT1, STING1, RASSF4, H2AC11, NLRC5, CSTA, SPP1, ATG7, CSF2RA, TTLL4, CYTIP, LPAR6, FGR, IGFLR1, SH3BGRL3, MFSD1, KCNN4, ZFP36L2, CD68, SLC29A3, RCSD1, OLFML2B, IL17RA, RNASE6, TPP1, NRP2, JAK3, ITGB2, DAB2, TCIRG1, A2M, PLSCR1, MPEG1, NFKBIA, CXCR4, SLCO2B1, LCP1, RNASET2, APOBEC3G, CALHM2, CLEC5A, NAGA, NABP1, ACP3, PATL2, CELF2, P2RY6, CD33, FES, FOLR2, CRTAP, FBP1, FRMD4B, BTAF1, TMEM39A, MCM5, TMEM86A, SAMD9L, CMTM6, GBP3, LILRA6, MS4A6A, CD274, PIK3AP1, LY75, ALOX5, CMKLR1, AEN, ERN1, FCGR1A, ARHGAP9, MMP14, GLIPR1, CTSB, NFKBID, CPED1, EVI2B, ACSL1, SELPLG, SRGN, MTHFD2, TRAF3IP3, SPN, PLD1, BCL2L11, ABCC3, CLEC7A, SYK, GPR132, COLGALT1, SPCS1, MOB1A, NCF4, RPN2, PRDM1, ID2, IKZF1, HHEX, CPM, ITPR2, SIGLEC9, DDX5, ADCY7, IL2RG, ICAM1, FXYD5, DHRS9, CAPG, SAT1, IFI30, KLHL28, IRF1, ABCA1, LTBR, CD163, TNFAIP3, ANXA4, DAPP1, TNFAIP2, SLC7A7, FMN1, C1QC, ENG, MS4A7, ARHGAP45, CD86, SYNGR2, CASS4, PARVG, CXCL8, IFI16, EIF4EBP1, FAM111A, CPVL, PTAFR, POLD1, MYOF, BIN2, NPL, GAA, BLNK, IL4I1, FCGRT, SLC11A1, SLC2A9, IFNGR1, SERPINA1, LILRB2, CCR5, SERPINB1, SH3KBP1, HAVCR2, FCGR2A, GALNT6, ITGAM, LYZ, CYBA, TRPM2, PTPRE, CFLAR, KCNE3, DNASE2, P2RX4, CASP4, TMEM37, MYO1G, MGAT4A, GLA, SCPEP1, PSME1, TBXAS1, SERPINB9, AKR1A1, UTP6, ST8SIA4, NPC2, MMP2, IGSF6, VAV1, ADGRD1, SLA, RGS1, FPR3, SPTLC3, ITGAL, LAIR1, CKLF, TNFRSF11B, STAB1, PIK3CG, B4GALT1, EIF4A1, DOCK4, PYCARD, B2M, BHLHE41, LPCAT2, SIRPB2, LAP3, TAP1, PLEK, LST1, RIN2, CTSS, ARPC3, EMB, CSF1R, ARAP1, F13A1, CTSC, EPSTI1, KCNMB1, CYBB, S100A9, PTBP3, C1QB, ADA2, IER3, TLR6, SAMSN1, HLX, FCGBP, PLCB2, ANKRD10, ANKRD44, MAP4K1, NINJ1, CDC42SE1, CCR1, CDK6, C1QA, SLAMF8, TYMP, PAG1, TMEM176B, TM6SF1, RAB20, HK2, OSBPL3, LSP1, MAN2B1, VSIG4, FERMT3, CFD, TGFBI, LILRB1, P2RX7, PIK3R5, ITGAX, SLC37A2, LY86, STEAP3, NFATC2, FUCA1, ITGA5, PLA2G7, PILRA, HCK, ARPC1B, TRIM25, NCF2, CLEC2B, ZFP36L1, DENND2D, TNFSF13, KLF6, FCGR2B, HCST, GPR34, TREM2, AKNA, ASAH1, CISH, RHOG, LIPA, PSTPIP1, PTPN6, FYB1, ARHGDIB, CD58, SLC29A1, TLR1, RHOH, SUSD6, TMEM176A, MS4A4A, APOBEC3C, SLFN11, TFEC, LAPTM5, APOC1, CH25H, COQ2, UCP2, LPXN, DUSP1, FCER1G, SASH3, STAT5A, CD300A, MRC1, C2, TREM1, TMEM106A, SLC1A5, TLR2, CD53, IL10RB, FCGR3A, IL16, NOP10, FOS, RCBTB2, RAC2, TSPO, TMSB4X, CD14, CSF2RB, CCL3, PLXDC2, REL, MAFB, C3, GIMAP2, H3C10, SQOR, CEACAM1, C5AR1, PLAUR, HDAC9, HEXA, GMFG, ALOX15B, TAGAP, H2BC21, CXCL16, STT3A, LIPG, RNF144B, MTSS1, PTGIR, GRN, CD40, NRROS, IL13RA1, PLAGL1, MSR1, CYTH4, CTSD, PCK2, SKAP2, MKNK1, CMTM3, PLAU, MLKL, PDPN, FTL, LRRC25, MYO1F, POGLUT1, TNFRSF1A, AIF1, HACD4, IL15, CD55, ETV6, CHD7, PIEZO1, ALDH3B1, DNAJC3, S100A4, C3AR1, RGS19, B3GNT5, GLDN, ABCC4, PTGS1, CLEC4A, CYFIP1, CIMAP1B, CD302, CYB561A3, DOK3, ENO3
Column: Table_7.xlsx-Sheet1-Unnamed_15

Paper: PMC12932485 (part 5 of 5)
